Paper: PMC5492315
Gene lists read by software from the paper's tables and supplementary files (Rummagene). Names were converted to human gene symbols, whatever the organism studied; row order is not kept.

Column: JMNI-17-008.nxml--Gene_symbol
Caption: RT-PCR reactions were performed on an ABI Prism 7900HT Sequence Detection system (Applied Biosystems). [**Table 2**]  Overview of mRNA targets. Gene symbol, protein names and function, and assay ID of the mRNA targets included in the real-time qPCR analysisReference genesB2MPGK1Target genesADIPOQANXA1CD68CDH15C-METDLK1FKBP51FGFR1FGF-2GDF8IGF1RMYF5MYF6 (MFR4)MYH8MYOD1MYOGNR3C1PAX7PTGS2/COX-2TNFα
Genes (17): ADIPOQ ANXA1 B2M CD68 CDH15 DLK1 FGF2 FGFR1 IGF1R MSTN MYF5 MYH8 MYOD1 MYOG NR3C1 PAX7 PGK1
